Gene lists read by software from the paper's tables and supplementary files (Rummagene). Names were converted to human gene symbols, whatever the organism studied; row order is not kept.

Genes (60): LPCAT3, PTGS2, CD44, SLC1A5, FDFT1, CS, ACSF2, ACSL4, GOT1, NFE2L2, GLS2, NQO1, ATP5MC3, PGD, SAT1, IREB2, CHAC1, DPP4, PHKG2, GPX4, ACACA, AKR1C3, AIFM2, AKR1C1, HSPB1, HMOX1, CISD1, NCOA4, PEBP1, NFS1, TFRC, AKR1C2, KEAP1, SQLE, ALOX15, GCLC, HMGCR, ABCC1, RPL8, NOX1, MT1G, EMC2, CRYAB, STEAP3, G6PD, ACSL3, GCLM, GSS, TP53, CBS, HSBP1, ACO1, FANCD2, SLC7A11, ZEB1, CARS1, ALOX12, FADS2, FTH1, ALOX5
Column: 12890_2021_1588_MOESM5_ESM.xlsx-Supplementary_Table1-Ferrotosis-related_genes
Caption: frequently detected subtype of NSCLC. LUAD dataset obtained from the TCGA database (https://portal.gdc.cancer.gov/) involved **5**  Additional file 5: Supplementary table 1. Ferroptosis-related genes set

Genes (28): VSIR, PRF1, DDX4, B2M, CCL16, PDCD1, CD1A, CLEC4C, CCL17, KLRC1, IFNG, BACH2, PMCH, CD40, CD83, CCL5, ITM2C, BTLA, EVI2B, CD8A, CD4, IDO1, CXCL10, GPR146, CMA1, IL12RB2, CD2, HLA-E
Column: 12890_2021_1588_MOESM6_ESM.xlsx-Table_S2-Unnamed_2
Caption: The single-sample gene set enrichment analysis (ssGSEA) on 29 immune gene sets [20] involving 1**6**  Additional file 6: Supplementary table 2. Gene list of immune cells and immune-related functions

Genes (26): SELP, CD274, CCL22, PLAT, MS4A2, CD226, IFIT1, KLRF1, CD58, TPO, HLA-A, CXCR3, CD38, LAG3, BANK1, HSD17B11, CD1E, CD19, LAIR2, GZMA, TBX21, LAMP3, CD68, VSIR, TMPRSS6, CXCL13
Column: 12890_2021_1588_MOESM6_ESM.xlsx-Table_S2-Unnamed_3
Caption: The single-sample gene set enrichment analysis (ssGSEA) on 29 immune gene sets [20] involving 1**6**  Additional file 6: Supplementary table 2. Gene list of immune cells and immune-related functions

Genes (23): CD8B, TGFBR2, TAP1, CD209, AHR, GZMB, CD160, CCL1, THEMIS2, CTLA4, CD27, LGALS9, HLA-C, CD70, CTSC, CCND1, TPSAB1, IFIT2, CXCR5, CLEC5A, SMAD2, BLK, KDM6B
Column: 12890_2021_1588_MOESM6_ESM.xlsx-Table_S2-Unnamed_4
Caption: The single-sample gene set enrichment analysis (ssGSEA) on 29 immune gene sets [20] involving 1**6**  Additional file 6: Supplementary table 2. Gene list of immune cells and immune-related functions

Genes (18): BTLA, CD244, LAPTM4B, CD28, CYBB, STAT4, CXCL10, IL3RA, MEGF9, IFIT3, CCL13, ICOSLG, CXCR6, CXCL2, PDCD1LG2, TNFRSF9, LGMN, GLYR1
Column: 12890_2021_1588_MOESM6_ESM.xlsx-Table_S2-Unnamed_5
Caption: The single-sample gene set enrichment analysis (ssGSEA) on 29 immune gene sets [20] involving 1**6**  Additional file 6: Supplementary table 2. Gene list of immune cells and immune-related functions

Genes (16): ICOS, CD274, IRF7, MNDA, PLAUR, SLAMF1, NECTIN3, FUCA1, CCL14, GATA3, CD79A, CD38, TFRC, CD40LG, HLA-DQB1, CXCL13
Column: 12890_2021_1588_MOESM6_ESM.xlsx-Table_S2-Unnamed_6
Caption: The single-sample gene set enrichment analysis (ssGSEA) on 29 immune gene sets [20] involving 1**6**  Additional file 6: Supplementary table 2. Gene list of immune cells and immune-related functions

Genes (17): IRF8, CXCL9, IL12RB2, IL26, GPNMB, CD79B, NLRP12, CD80, HLA-DQB2, ICOS, RNF145, F5, TNFSF14, TGFBR3, CTLA4, AIM2, ISG20
Column: 12890_2021_1588_MOESM6_ESM.xlsx-Table_S2-Unnamed_7
Caption: The single-sample gene set enrichment analysis (ssGSEA) on 29 immune gene sets [20] involving 1**6**  Additional file 6: Supplementary table 2. Gene list of immune cells and immune-related functions

Genes (16): LTA, MX1, LILRA4, PDCD1LG2, MMP7, FCRL1, GNLY, TNFSF15, TIGIT, PADI4, HAVCR2, HLA-DQA2, SLAMF1, NETO2, HS3ST2, IL11RA
Column: 12890_2021_1588_MOESM6_ESM.xlsx-Table_S2-Unnamed_8
Caption: The single-sample gene set enrichment analysis (ssGSEA) on 29 immune gene sets [20] involving 1**6**  Additional file 6: Supplementary table 2. Gene list of immune cells and immune-related functions

Genes (16): SELL, TNFRSF18, PHEX, ICAM1, LAG3, TNFSF18, LGMN, ADAT2, KLRD1, GZMB, CCL11, MX2, CSF2, HLA-DQA1, FCRL3, TIGIT
Column: 12890_2021_1588_MOESM6_ESM.xlsx-Table_S2-Unnamed_9
Caption: The single-sample gene set enrichment analysis (ssGSEA) on 29 immune gene sets [20] involving 1**6**  Additional file 6: Supplementary table 2. Gene list of immune cells and immune-related functions

Genes (15): HVCN1, CD70, TNFRSF25, CHST2, IRF4, HLA-A, IFNG, MX2, IL4I1, LAIR1, PLD4, TRANK1, MMP9, TNFSF4, RSAD2
Column: 12890_2021_1588_MOESM6_ESM.xlsx-Table_S2-Unnamed_10
Caption: The single-sample gene set enrichment analysis (ssGSEA) on 29 immune gene sets [20] involving 1**6**  Additional file 6: Supplementary table 2. Gene list of immune cells and immune-related functions

Genes (14): PRKCQ, IL33, PTCRA, HLA-DMA, IL12A, CTLA4, TNFRSF4, TIGIT, TM4SF19, TNFSF8, RALGPS2, TNFSF9, CXCL9, TNFSF10
Column: 12890_2021_1588_MOESM6_ESM.xlsx-Table_S2-Unnamed_11
Caption: The single-sample gene set enrichment analysis (ssGSEA) on 29 immune gene sets [20] involving 1**6**  Additional file 6: Supplementary table 2. Gene list of immune cells and immune-related functions

Genes (9): ICOSLG, FCRL5, CXCL12, TNFSF9, TNFRSF8, IL12B, NFE2L3, ANXA1, HLA-DOB
Column: 12890_2021_1588_MOESM6_ESM.xlsx-Table_S2-Unnamed_12
Caption: The single-sample gene set enrichment analysis (ssGSEA) on 29 immune gene sets [20] involving 1**6**  Additional file 6: Supplementary table 2. Gene list of immune cells and immune-related functions

Genes (8): TLR2, IRF1, LIMA1, TNFRSF9, SIRPG, CXCL10, KIR3DL1, HLA-DRB1
Column: 12890_2021_1588_MOESM6_ESM.xlsx-Table_S2-Unnamed_13
Caption: The single-sample gene set enrichment analysis (ssGSEA) on 29 immune gene sets [20] involving 1**6**  Additional file 6: Supplementary table 2. Gene list of immune cells and immune-related functions

Genes (8): CD86, PLA2G2D, BMPER, PRF1, IL1R2, LPXN, HFE, TNFSF14
Column: 12890_2021_1588_MOESM6_ESM.xlsx-Table_S2-Unnamed_14
Caption: The single-sample gene set enrichment analysis (ssGSEA) on 29 immune gene sets [20] involving 1**6**  Additional file 6: Supplementary table 2. Gene list of immune cells and immune-related functions

Genes (7): STAT1, PDCD1, ITGA2, BMP8A, HLA-B, IL2RG, ICOS
Column: 12890_2021_1588_MOESM6_ESM.xlsx-Table_S2-Unnamed_15
Caption: The single-sample gene set enrichment analysis (ssGSEA) on 29 immune gene sets [20] involving 1**6**  Additional file 6: Supplementary table 2. Gene list of immune cells and immune-related functions

Genes (7): HLA-DRB5, CXCL11, HSDL2, TBX21, CCL5, LAIR1, MX1
Column: 12890_2021_1588_MOESM6_ESM.xlsx-Table_S2-Unnamed_16
Caption: The single-sample gene set enrichment analysis (ssGSEA) on 29 immune gene sets [20] involving 1**6**  Additional file 6: Supplementary table 2. Gene list of immune cells and immune-related functions

Genes (6): LCK, TNFRSF8, HMOX1, HTATIP2, HLA-DOA, IL21R
Column: 12890_2021_1588_MOESM6_ESM.xlsx-Table_S2-Unnamed_17
Caption: The single-sample gene set enrichment analysis (ssGSEA) on 29 immune gene sets [20] involving 1**6**  Additional file 6: Supplementary table 2. Gene list of immune cells and immune-related functions

Genes (6): TNFSF15, TRAF3IP3, HLA-DPB1, IL17B, CD276, FKBP1A
Column: 12890_2021_1588_MOESM6_ESM.xlsx-Table_S2-Unnamed_18
Caption: The single-sample gene set enrichment analysis (ssGSEA) on 29 immune gene sets [20] involving 1**6**  Additional file 6: Supplementary table 2. Gene list of immune cells and immune-related functions

Genes (6): TNFRSF9, TIRAP, TIGIT, CD86, TNFRSF14, HLA-DRA
Column: 12890_2021_1588_MOESM6_ESM.xlsx-Table_S2-Unnamed_19
Caption: The single-sample gene set enrichment analysis (ssGSEA) on 29 immune gene sets [20] involving 1**6**  Additional file 6: Supplementary table 2. Gene list of immune cells and immune-related functions

Genes (5): MAL, CCR8, IL33, ILF2, IDO2
Column: 12890_2021_1588_MOESM6_ESM.xlsx-Table_S2-Unnamed_20
Caption: The single-sample gene set enrichment analysis (ssGSEA) on 29 immune gene sets [20] involving 1**6**  Additional file 6: Supplementary table 2. Gene list of immune cells and immune-related functions

Genes (5): PTGES, CX3CR1, LILRB1, LTA, CD276
Column: 12890_2021_1588_MOESM6_ESM.xlsx-Table_S2-Unnamed_21
Caption: The single-sample gene set enrichment analysis (ssGSEA) on 29 immune gene sets [20] involving 1**6**  Additional file 6: Supplementary table 2. Gene list of immune cells and immune-related functions

Genes (6): SLC35F2, DOK2, CD40, HLA-F, TNFRSF12A, CCR8
Column: 12890_2021_1588_MOESM6_ESM.xlsx-Table_S2-Unnamed_22
Caption: The single-sample gene set enrichment analysis (ssGSEA) on 29 immune gene sets [20] involving 1**6**  Additional file 6: Supplementary table 2. Gene list of immune cells and immune-related functions

Genes (6): SCARB1, IL21R, HLA-G, CD6, TNFSF12, TNFRSF4
Column: 12890_2021_1588_MOESM6_ESM.xlsx-Table_S2-Unnamed_23
Caption: The single-sample gene set enrichment analysis (ssGSEA) on 29 immune gene sets [20] involving 1**6**  Additional file 6: Supplementary table 2. Gene list of immune cells and immune-related functions

Genes (6): TNFSF14, HLA-DMB, CD14, CSF3, AHCYL1, PAG1
Column: 12890_2021_1588_MOESM6_ESM.xlsx-Table_S2-Unnamed_24
Caption: The single-sample gene set enrichment analysis (ssGSEA) on 29 immune gene sets [20] involving 1**6**  Additional file 6: Supplementary table 2. Gene list of immune cells and immune-related functions

Genes (6): TNFSF4, BLNK, HHLA2, HLA-DPA1, SOCS2, LAX1
Column: 12890_2021_1588_MOESM6_ESM.xlsx-Table_S2-Unnamed_25
Caption: The single-sample gene set enrichment analysis (ssGSEA) on 29 immune gene sets [20] involving 1**6**  Additional file 6: Supplementary table 2. Gene list of immune cells and immune-related functions

Genes (5): IFIT3, BMP3, PLEK, CD244, ETV7
Column: 12890_2021_1588_MOESM6_ESM.xlsx-Table_S2-Unnamed_26
Caption: The single-sample gene set enrichment analysis (ssGSEA) on 29 immune gene sets [20] involving 1**6**  Additional file 6: Supplementary table 2. Gene list of immune cells and immune-related functions

Genes (5): CX3CL1, PIK3CD, BCL2L1, RETNLB, CD274
Column: 12890_2021_1588_MOESM6_ESM.xlsx-Table_S2-Unnamed_27
Caption: The single-sample gene set enrichment analysis (ssGSEA) on 29 immune gene sets [20] involving 1**6**  Additional file 6: Supplementary table 2. Gene list of immune cells and immune-related functions

Genes (5): HAVCR2, SLAMF1, IFIT2, BMP5, RRAGB
Column: 12890_2021_1588_MOESM6_ESM.xlsx-Table_S2-Unnamed_28
Caption: The single-sample gene set enrichment analysis (ssGSEA) on 29 immune gene sets [20] involving 1**6**  Additional file 6: Supplementary table 2. Gene list of immune cells and immune-related functions

Genes (5): ACSL4, CXCR2, CD27, ISG15, XCL1
Column: 12890_2021_1588_MOESM6_ESM.xlsx-Table_S2-Unnamed_29
Caption: The single-sample gene set enrichment analysis (ssGSEA) on 29 immune gene sets [20] involving 1**6**  Additional file 6: Supplementary table 2. Gene list of immune cells and immune-related functions

Genes (5): BTLA, OAS2, GPR171, CHRNA6, TNFRSF10D
Column: 12890_2021_1588_MOESM6_ESM.xlsx-Table_S2-Unnamed_30
Caption: The single-sample gene set enrichment analysis (ssGSEA) on 29 immune gene sets [20] involving 1**6**  Additional file 6: Supplementary table 2. Gene list of immune cells and immune-related functions

Genes (5): LGALS9, BATF, XCL2, BMP2, REL
Column: 12890_2021_1588_MOESM6_ESM.xlsx-Table_S2-Unnamed_31
Caption: The single-sample gene set enrichment analysis (ssGSEA) on 29 immune gene sets [20] involving 1**6**  Additional file 6: Supplementary table 2. Gene list of immune cells and immune-related functions

Genes (5): TBX21, LAX1, TMIGD2, OAS3, CXCL14
Column: 12890_2021_1588_MOESM6_ESM.xlsx-Table_S2-Unnamed_32
Caption: The single-sample gene set enrichment analysis (ssGSEA) on 29 immune gene sets [20] involving 1**6**  Additional file 6: Supplementary table 2. Gene list of immune cells and immune-related functions

Genes (5): CD28, CD44, ADPRH, CCL28, CD2
Column: 12890_2021_1588_MOESM6_ESM.xlsx-Table_S2-Unnamed_33
Caption: The single-sample gene set enrichment analysis (ssGSEA) on 29 immune gene sets [20] involving 1**6**  Additional file 6: Supplementary table 2. Gene list of immune cells and immune-related functions

Genes (5): TNFRSF4, CD48, CD53, PPARG, CXCL3
Column: 12890_2021_1588_MOESM6_ESM.xlsx-Table_S2-Unnamed_34
Caption: The single-sample gene set enrichment analysis (ssGSEA) on 29 immune gene sets [20] involving 1**6**  Additional file 6: Supplementary table 2. Gene list of immune cells and immune-related functions

Genes (5): TNFRSF25, BST2, ANKRD10, KLHL6, BMP6
Column: 12890_2021_1588_MOESM6_ESM.xlsx-Table_S2-Unnamed_35
Caption: The single-sample gene set enrichment analysis (ssGSEA) on 29 immune gene sets [20] involving 1**6**  Additional file 6: Supplementary table 2. Gene list of immune cells and immune-related functions

Genes (5): OAS1, CD274, SLAMF6, CCL21, CD40LG
Column: 12890_2021_1588_MOESM6_ESM.xlsx-Table_S2-Unnamed_36
Caption: The single-sample gene set enrichment analysis (ssGSEA) on 29 immune gene sets [20] involving 1**6**  Additional file 6: Supplementary table 2. Gene list of immune cells and immune-related functions

Genes (5): ADORA2A, CXCL9, CASP1, CD40, NOX1
Column: 12890_2021_1588_MOESM6_ESM.xlsx-Table_S2-Unnamed_37
Caption: The single-sample gene set enrichment analysis (ssGSEA) on 29 immune gene sets [20] involving 1**6**  Additional file 6: Supplementary table 2. Gene list of immune cells and immune-related functions

Genes (5): LY75, VTCN1, PLA2G2A, CCL23, SIT1
Column: 12890_2021_1588_MOESM6_ESM.xlsx-Table_S2-Unnamed_38
Caption: The single-sample gene set enrichment analysis (ssGSEA) on 29 immune gene sets [20] involving 1**6**  Additional file 6: Supplementary table 2. Gene list of immune cells and immune-related functions

Genes (5): TNFRSF4, IL6, NPTN, CD160, IFIT1
Column: 12890_2021_1588_MOESM6_ESM.xlsx-Table_S2-Unnamed_39
Caption: The single-sample gene set enrichment analysis (ssGSEA) on 29 immune gene sets [20] involving 1**6**  Additional file 6: Supplementary table 2. Gene list of immune cells and immune-related functions

Genes (5): IFITM3, TNFRSF18, SSTR3, CD79A, CD44
Column: 12890_2021_1588_MOESM6_ESM.xlsx-Table_S2-Unnamed_40
Caption: The single-sample gene set enrichment analysis (ssGSEA) on 29 immune gene sets [20] involving 1**6**  Additional file 6: Supplementary table 2. Gene list of immune cells and immune-related functions

Genes (5): IL1RN, TNFSF18, CD247, GRSF1, IL17RD
Column: 12890_2021_1588_MOESM6_ESM.xlsx-Table_S2-Unnamed_41
Caption: The single-sample gene set enrichment analysis (ssGSEA) on 29 immune gene sets [20] involving 1**6**  Additional file 6: Supplementary table 2. Gene list of immune cells and immune-related functions

Paper: PMC8276441
